Paper: PMC4832109
Gene lists read by software from the paper's tables and supplementary files (Rummagene). Names were converted to human gene symbols, whatever the organism studied; row order is not kept.

Column: cdd2015174a.nxml--Target
Caption: to other biotherapeutic such as TRAIL.183, 184 Various such scFv:TRAIL constructs have been developed (**Table 2**)  Main formulations of TRAIL fusion proteinsFAPCD40EGFRCD19CD33MCSPCD3 CD7CD70CD20CLL1Integrins—TWEAK
Genes (7): CD19, CD33, CD40, CD70, EGFR, FAP, TNFSF12
